Source: Rummagene, which extracts columns of genes from supplementary tables. Genes are given as human symbols even where the study used another organism, and not in the table's order.

Genes (90): ACP1, CDC14A, CDC14B, CDC25A, CDC25B, CDC25C, CDKN3, DUSP1, DUSP10, DUSP11, DUSP12, DUSP14, DUSP15, DUSP16, DUSP18, DUSP19, DUSP2, DUSP22, DUSP23, DUSP3, DUSP4, DUSP5, DUSP6, DUSP7, DUSP8, DUSP9, EPM2A, MTM1, MTMR1, MTMR10, MTMR11, MTMR12, MTMR2, MTMR3, MTMR4, MTMR6, MTMR7, MTMR8, MTMR9, PTEN, PTP4A1, PTP4A2, PTP4A3, PTPDC1, PTPMT1, PTPN1, PTPN11, PTPN12, PTPN13, PTPN14, PTPN18, PTPN2, PTPN21, PTPN22, PTPN23, PTPN3, PTPN4, PTPN5, PTPN6, PTPN7, PTPN9, PTPRA, PTPRB, PTPRC, PTPRD, PTPRE, PTPRF, PTPRG, PTPRH, PTPRJ, PTPRK, PTPRM, PTPRN, PTPRN2, PTPRO, PTPRR, PTPRS, PTPRT, PTPRU, PTPRZ1, RNGTT, SBF1, SBF2, SSH1, SSH2, SSH3, STYX, TNS1, TNS2, TNS3
Column: 1478-811X-10-19.nxml--Unnamed_1
Caption: with expression assessed in primary AML cells by Affymetrix gene chips (n = 206) [**1**]  Protein-tyrosine phosphatase (PTP) gene expression in Acute Myeloid Leukemia (AML) cellsNamePTPRAPTPRBPTPRCPTPRDPTPREPTPRFPTPRGPTPRHPTPRJPTPRKPTPRMPTPRNPTPRN2PTPROPTPRQ2PTPRRPTPRSPTPRTPTPRUPTPRZ1PTPN1PTPN2PTPN3PTPN4PTPN5PTPN6PTPN7PTPN9PTPN11PTPN12PTPN13PTPN14PTPN18PTPN21PTPN22PTPN23DUSP1DUSP2DUSP4DUSP5DUSP6DUSP7DUSP8DUSP9DUSP10DUSP16MK-STDUSP3DUSP11DUSP12DUSP14DUSP15DUSP18DUSP19DUSP22DUSP23EPM2APTPMT1RNGTTSTYXSSH1SSH2SSH3PTP4A1PTP4A2PTP4A3CDC14ACDC14BCDKN3PTP9Q22PTENTNS1TNS3TENC1MTM1MTMR1MTMR2MTMR3MTMR4MTMR5MTMR6MTMR7MTMR8MTMR9MTMR10MTMR11MTMR12MTMR13ACP1CDC25ACDC25BCDC25C

Paper: PMC3464674
